Paper: PMC11090910
Source: Rummagene, which extracts columns of genes from supplementary tables. Genes are given as human symbols even where the study used another organism, and not in the table's order.

Column: main.nxml-Table_1-Common_ID
Genes (90): IL10 HLA-A CASP10 HLA-DQA1 IL1A THY1 IFNB1 IFIH1 IFNAR1 BMI1 ICAM1 ANPEP AIM2 CXCR4 IHH CXCL3 RIGI ACTA2 CDKN1A IL18 HLA-C CXCL10 CYLD CD80 GZMB HLA-E CD276 CXCL12 IL2 PF4 ATG3 CTSL CXCL5 CXCL6 CASP8 ALPI CXCR5 IFNG HSP90AA1 CTSB IL12B CXCL13 B2M IKBKB IL22 PROM1 CX3CL1 CXCL8 GZMA IL21R IL21 DDX3X IFNA2 CHUK CD55 BAX APC CD27 IDO1 GADD45A FGFR2 CEACAM16 ATG5 CXCR1 CD44 IL15 IL23A BMP4 CARD9 CCL3 AXIN2 ASCL2 HLA-DRB1 CMKLR1 APOBEC3G IL12A IL1B CXCR3 CD8A CXCR6 HLA-B CCL5 CXCL9 CXCL11 IFNA1 FZD3 CD40 CXCL2 NT5E CEACAM7

Column: main.nxml-Table_1-Common_ID_1
Genes (93): NFKBIA TGFB3 MCM4 SOX17 TIGIT NFKB1 TRAF3 MAPK1 TBK1 TAP1 RELA TAP2 KRT18 PSTPIP1 PDCD1 IL7R PTK6 NANOG MEFV TNFSF8 IL7 MAP3K1 MAPK3 KRT20 IL6R MYC LAG3 TEK TLR9 STAT1 MKI67 MAP3K7 LOX MUC1 MAPK14 MAP2K1 TNFRSF9 JAG1 MICA PMAIP1 TRADD UBB MAP2K3 RIPK1 WNT3A WNT2 IRF4 NOD2 TNF IL6 PRF1 IL33 CCND1 LGR5 PDGFRB TIMP1 BBC3 TRIM25 TLR7 TLR3 PDPN TRAF6 PIN1 KIT TNFRSF10A POSTN VIL1 TGFB2 PDGFA MAPK8 IRF7 OAS2 IL27 S100A4 PYCARD MCM6 MICB TLR8 NLRP3 MUC2 ISG15 MX1 MYD88 PSMB10 IRF3 NKG7 CD274 JUN PDGFRA TGFB1 PDCD1LG2 STAT3 TIMP2

Column: mmc2.pdf-7-Common_ID
Genes (44): MAP2K3 MAPK1 MCM4 MICA IL6 NFKB1 MAP2K1 PMAIP1 MAPK14 MX1 MYC LAG3 JUN NANOG IL7 MAPK3 MICB KIT NOD2 KRT18 MEFV LGR5 MUC2 MAP3K1 JAG1 NKG7 ISG15 MAP3K7 IL7R IRF7 NFKBIA IRF4 MUC1 MCM6 KRT20 IL6R IL33 MAPK8 LOX MYD88 IL27 IRF3 MKI67 NLRP3

Column: mmc2.pdf-8-Common_ID
Genes (44): TRAF3 PSTPIP1 PSMB10 TNFRSF9 TGFB3 TRAF6 TIGIT TGFB2 TRADD RELA TGFB1 TLR3 S100A4 TNFSF8 TNF SOX17 CCND1 PDGFRB PIN1 PDGFA PRF1 BBC3 PDPN OAS2 TLR9 CD274 PDCD1 TLR7 TAP2 PTK6 TEK TAP1 RIPK1 TIMP1 POSTN TLR8 PDGFRA STAT1 PDCD1LG2 TNFRSF10A STAT3 TBK1 TIMP2 PYCARD

Column: mmc2.pdf-9-Common_ID
Genes (5): TRIM25 UBB WNT2 WNT3A VIL1
